Paper: PMC10604446 (part 5 of 13)
Gene lists read by software from the paper's tables and supplementary files (Rummagene). Names were converted to human gene symbols, whatever the organism studied; row order is not kept.

Column: 12864_2023_9756_MOESM5_ESM.xlsx-S21_Adrenal_Gland-GENEID
Caption: accuracy, we conducted additional analyses using an alternative classification system for tissue-specific genes (Figure **S5**)  Supplementary Material 5
Genes (431): ABCB4, ABHD5, ABI3, ACAP1, ACE, ACSM3, ACSM5, ADA2, ADAM28, ADAP2, ADCY7, ADGRF4, ADGRG6, ADH4, ADORA2B, ADORA3, ADSS1, AEN, AIF1, ALDH1A2, ALDH1A3, ALOX15B, ALOX5, ALOX5AP, AMOT, ANK1, ANK3, ANO1, ANOS1, AOAH, APBB1IP, APOBR, ARAP2, AREG, ARHGAP24, ARHGAP28, ARHGAP30, ARHGAP45, ARHGAP9, ARL11, ASPG, ATP10A, ATP2B3, BBC3, BCHE, BCL11B, BGN, BIN2, BLNK, BMPR1B, BTK, C11orf21, C1QA, C1QB, C1QC, C1orf162, C2, C3AR1, C5AR1, C5AR2, CA8, CABP4, CABYR, CALHM6, CALN1, CARD11, CARD9, CASS4, CAV2, CBFA2T3, CCDC200, CCL13, CCR2, CD163, CD2, CD247, CD248, CD300A, CD33, CD37, CD3E, CD4, CD48, CD53, CD6, CD69, CD7, CD84, CD86, CD8A, CD96, CDCP1, CDKN1A, CDO1, CELF2, CERKL, CES1, CES3, CFAP74, CFI, CH25H, CHDH, CHL1, CHRM3, CHRNA4, CHST2, CLDN23, CLEC2D, CLEC4E, CLEC5A, CLEC7A, CNTN4, COL12A1, COL1A1, COLEC11, CORO1A, CP, CPN2, CPVL, CRACD, CRHBP, CRIP1, CSF1R, CSF2RB, CSF3R, CST7, CXCL2, CYB5A, CYBB, CYTH4, CYTIP, DACH1, DDB2, DDIT4L, DENND1C, DGAT2, DLG2, DLK1, DMKN, DNAJC5G, DOCK10, DOCK2, DOK2, DUSP26, EBI3, ECHDC3, EDA2R, ENPEP, EVI2A, EVI2B, FABP6, FBP2, FCER1G, FCGBP, FCGR2A, FCGR2B, FCGR3A, FCHO1, FGD2, FGD3, FGG, FMN1, FMNL1, FMO3, FN1, FNDC1, FOLR2, FOXP2, FST, FYB1, GALNT12, GAS1, GAS2L3, GDF15, GLDN, GNA15, GPBAR1, GPR132, GPR176, GPR183, GPR34, GPR82, GPR84, GPRIN3, GRAMD1C, GRB14, GRIK4, GRIN2D, GRM3, GSTO2, HACD1, HCK, HCLS1, HK3, HOXA2, HPN, HSD17B6, HTR4, ID4, IER5, IGSF21, IKZF1, IKZF3, IL10RA, IL18, IL1B, IL2RB, IL2RG, INPP5D, IRAG2, ITGA4, ITGA8, ITGAM, ITGB2, ITK, JAML, KCNK1, KCNMB4, KIF21B, KLHL6, KLRD1, KLRK1, LAIR1, LAPTM5, LAT2, LCK, LCP2, LIF, LILRA1, LILRA2, LILRB1, LILRB5, LMO3, LOXL4, LPAR3, LPAR5, LRRC17, LRRC25, LRRN4CL, LSAMP, LST1, LUZP2, LY6D, LY86, MACC1, MACROH2A2, MAOA, MBOAT1, MEFV, MKX, MNDA, MRC1, MS4A14, MS4A4E, MS4A6A, MS4A7, MSR1, MUSTN1, MYBL1, MYO1F, MYO1G, NCAM2, NCF4, NCKAP1L, NDNF, NEBL, NEFM, NFAM1, NKD1, NLRP2, NLRP3, NPNT, NPR3, NRG1, NTM, NTN4, NUP62CL, OPRL1, ORM2, OSBPL3, OSBPL6, OSM, OTULINL, P2RY1, PAH, PANX2, PAQR8, PARP15, PARVG, PEG10, PELI1, PHLDA3, PHYHIP, PIEZO2, PIK3AP1, PIK3CG, PIK3R5, PIK3R6, PLCB2, PLCL1, PLEKHA5, PLXNA4, POU2F2, PPP2R2B, PRDM1, PRF1, PRKCB, PSTPIP1, PTGS1, PTK7, PTPN22, PTPN3, PTPRC, PTPRO, RASAL1, RASGRP1, RASGRP4, RASSF4, RASSF9, REEP1, REG3G, RGS1, RGS10, RGS18, RHBDF2, RNASE2, RNASE6, RNF175, RPL39L, RTN2, RUBCNL, RUNX3, RYR1, SAA1, SALL4, SAMD3, SAMSN1, SASH3, SCIMP, SCIN, SCN1B, SEC14L6, SECTM1, SELPLG, SEMA5A, SEMA7A, SERPINA1, SHISA3, SIGLEC10, SIGLEC8, SIGLEC9, SIRPB2, SLA, SLAMF6, SLC11A1, SLC13A5, SLC1A3, SLC2A5, SLC7A7, SLC8A1, SNX20, SP140, SPAG17, SPATA18, SPI1, SPN, SPTBN5, SSC4D, ST8SIA1, ST8SIA4, STAB1, STK32A, SULT1E1, SUSD3, SV2A, SYK, SYTL1, TAC1, TASL, TBC1D10C, TENM4, TFCP2L1, TFEC, THEMIS2, TIPE2, TLR1, TLR2, TLR5, TLR7, TLR8, TM6SF1, TMC8, TMEM121, TMEM121B, TMEM200A, TMEM229A, TMEM236, TMEM266, TMEM74B, TMIGD3, TMT1B, TNFAIP8, TNFRSF11A, TNFRSF13C, TNFSF8, TRDN, TREM2, TREML1, TRIM22, TRIM36, TRIM54, TRPC4, TRPM2, TTC9, TTK, TXLNB, TYROBP, ULK4, VANGL2, VAV1, VAV3, VENTX, VNN2, VSIG4, VSNL1, VWCE, WAS, WDFY4, WIPF3, WWC1, ZAP70

Column: 12864_2023_9756_MOESM5_ESM.xlsx-S22_Blood-GENEID
Caption: accuracy, we conducted additional analyses using an alternative classification system for tissue-specific genes (Figure **S5**)  Supplementary Material 5
Genes (331): ABI3, ADGRG1, ADGRG5, AGAP1, AGMAT, AJM1, ALPK3, AMBP, ANKRD34B, ANKRD37, AOC3, APOA2, APOC1, APOC3, APOH, AREG, ARHGAP8, ARMH2, ASTL, ATF3, AUTS2, AVIL, AVPI1, B3GAT1, B3GNT7, BACH2, BAG3, BCDIN3D, BHLHE40, BLK, BNC2, BSPRY, BTLA, C17orf107, C1QA, C1QB, C1QC, C1orf21, C2, CACNA2D2, CALR, CAPN13, CARMIL3, CCL3, CCL4, CCL4L2, CCL5, CCR7, CD22, CD248, CD300E, CD69, CD70, CDKN1A, CDKN1C, CDKN2A, CEBPB, CLEC17A, CLIC3, CMKLR1, CNR2, COL9A3, COLGALT2, CORO2B, CR2, CSF1R, CSRNP1, CTSE, CTSW, CXCL12, CXCL8, CYP1B1, CYP4F22, CYTIP, DBNDD1, DCAF4L1, DDIT4, DGKK, DHRS9, DLG5, DNAJB1, DRAXIN, DTHD1, DUSP1, DUSP10, DUSP2, DUSP4, DUSP5, DUSP8, EGR1, EGR2, EOMES, EPX, EREG, F2R, FASLG, FCRL6, FCRLA, FGA, FGB, FGFBP2, FGG, FN3K, FOLR2, FOS, FOSB, FRMD4B, FRMPD3, G0S2, GADD45G, GAL3ST4, GAPT, GFRA2, GHRL, GLB1L2, GLI1, GNAO1, GNLY, GOLPH3L, GPR153, GZMA, GZMB, GZMH, H1-3, H1-4, H2AC20, H2BC18, H2BC21, H2BC26, HAVCR2, HBA1, HBA2, HBEGF, HCAR2, HCAR3, HEATR9, HILPDA, HLA-DOB, HLA-DRB5, HMOX1, HPCAL4, HSPA1A, HSPA1B, HSPA5, IFNG, IFT70B, IGF2, IGFBP2, IGFBP3, IL2RB, ITGA2B, ITGA7, JAG2, JAKMIP1, JCHAIN, JUN, JUND, KBTBD7, KCNH3, KIAA1614, KIF19, KIF21A, KIR2DL3, KIR3DL2, KLF14, KLRC3, KLRD1, KLRF1, KLRG1, KNDC1, KREMEN1, KRT23, LAG3, LARGE2, LCN10, LEF1, LGR6, LHX4, LIF, LOC102723475, LOC102724159, LOC102724428, LRRC37A3, LRRN3, LYSMD1, MAFB, MAFF, MARCO, MED31, METRNL, MLC1, MMP19, MPIG6B, MS4A1, MYBL1, MYL9, MYO6, NCAM1, NDRG1, NELL2, NGFR, NHLH1, NIBAN3, NKG7, NLRP3, NMUR1, NR4A1, NR4A2, NR4A3, NT5E, NUAK1, NUGGC, OBSCN, OLFML2B, OSM, PCDH1, PDE4A, PDGFD, PDGFRB, PDZD4, PER1, PFKFB3, PKIA, PKLR, PLA2G7, PLIN2, PLPP6, PODXL2, POU5F1, PPDPF, PPP2R2B, PRCD, PRDM1, PRF1, PRG3, PRR29, PRR5L, PRSS23, PTAFR, PTGDR, PTGDS, PTGS2, PTK7, PYGM, PYHIN1, RAB36, RAB3IL1, RAPSN, RASD1, RBPMS2, REELD1, RFLNB, RGS1, RGS9, RHOB, RORC, RTP5, RUNX3, S1PR5, SAA1, SAMD14, SDK2, SDS, SERPINA3, SERPINH1, SETBP1, SGSM1, SH2D1B, SH2D2A, SHB, SLA2, SLC1A7, SLC25A34, SLC2A14, SLC2A3, SLC38A5, SLC4A4, SNAI1, SOFU1, SOX13, SPEG, SPIB, SPON2, ST3GAL6, STEAP4, STMN3, STYK1, SYTL2, SYTL3, TBX21, TCF7, TCL1A, TEAD3, TGFBR3, THBS1, TIGIT, TMEM119, TMEM169, TMEM204, TMEM45B, TMEM92, TMOD4, TNFSF10, TNFSF9, TNNT3, TOX, TPRG1, TPSAB1, TRABD2A, TRIB1, TTC16, TTR, UPK3B, VCAM1, VEGFA, VPREB3, VSIG1, VWCE, XCL2, XPNPEP2, YES1, ZBTB16, ZFP36, ZNF154, ZNF396, ZNF425, ZNF439, ZNF606, ZNF683, ZNF703, ZNF763

Column: 12864_2023_9756_MOESM5_ESM.xlsx-S23_Blood_Vessel-GENEID
Caption: accuracy, we conducted additional analyses using an alternative classification system for tissue-specific genes (Figure **S5**)  Supplementary Material 5
Genes (742): ABCA8, ACAN, ACKR3, ACP5, ACSM5, ACTA1, ACTG2, ADAM12, ADAM23, ADAM28, ADAM8, ADAMTS15, ADAMTS7, ADCY2, ADCYAP1, ADGRB3, ADGRD1, ADGRG2, ADH4, ADM, ADORA1, ADORA3, ADRA1A, ADRA1D, ADRA2B, ADSS1, AGAP2, AHNAK2, AIF1L, ALCAM, ALKAL2, ALOX15B, ALPL, AMPH, AMZ1, ANGPT4, ANGPTL1, ANKRD1, ANO3, ANOS1, ANPEP, ANXA3, APBA2, APCDD1, APLN, APOC1, APOE, AQP9, ARAP2, AREG, ARHGAP18, ARHGAP45, ARHGDIB, ARHGEF28, ARL4C, ARPP21, ART3, ART4, ASB2, ASIC3, ASTN2, ATP1A2, ATP2B3, ATRNL1, AVPR1A, B3GNT7, BAALC, BAIAP3, BANK1, BCL2A1, BHLHE22, BOK, BRINP1, BTBD19, BTNL9, C11orf21, C1QA, C1QB, C1QC, C1QTNF8, C2, C20orf203, C3orf70, C4A, C4B, C5AR1, C5AR2, C5orf46, C6orf141, C8orf34, CA12, CA2, CA9, CABYR, CACNA1G, CACNB4, CADM3, CADPS2, CAPN6, CARD11, CARMIL2, CARTPT, CASQ1, CASS4, CATSPER1, CATSPER2, CATSPERB, CATSPERT, CBLN1, CCDC181, CCDC68, CCDC85A, CCL28, CCL4, CCL5, CCN1, CCN2, CCN5, CCNO, CD109, CD163, CD2, CD24, CD247, CD28, CD300A, CD3E, CD48, CD5, CD52, CD6, CD69, CD7, CD72, CD74, CD8A, CD96, CDH11, CDH8, CDKN2A, CDO1, CELF6, CEMIP, CERKL, CFAP251, CHAD, CHI3L1, CILP2, CKB, CLCNKA, CLDN1, CLEC18A, CLEC2D, CLEC4E, CLEC5A, CLEC7A, CMKLR1, CNR1, CNTN1, COL10A1, COL11A1, COL16A1, COL21A1, COL24A1, COLGALT2, COLQ, COMP, COXFA4L2, CP, CPA3, CPM, CPNE6, CRHBP, CRIP1, CRISPLD2, CRTAC1, CRYBG1, CSMD2, CSRNP3, CST6, CST7, CTH, CTHRC1, CTSW, CTXN1, CXCL10, CXCL9, CXCR4, CXCR6, CXXC4, CYP1A1, CYP26B1, CYSLTR1, CYTL1, DAPK2, DCLK1, DDB2, DDIT4, DDIT4L, DEPP1, DEPTOR, DERL3, DGKI, DKK1, DLL4, DLX3, DLX5, DMKN, DNAH11, DNASE1L3, DOK7, DPP4, DPYSL4, DRD4, DSC3, DSP, DUSP15, DUSP2, DUSP4, EBI3, ECEL1, EDA2R, EFCC1, EGLN3, EGR1, EGR3, ELN, EMB, ENDOU, ENG, ENOX1, ENTPD3, EPHA2, EPHA3, EPPK1, EPS8L2, EREG, ERFE, ERFL, ERMN, ERP27, ESM1, ETV7, EVI2A, EXOC3L1, EYA4, F2R, F2RL2, F2RL3, FAM131B, FAM133A, FAM180A, FAM227A, FAM47E, FAP, FBXO16, FBXO41, FCGBP, FCGR3A, FCGR3B, FCMR, FDXR, FGF14, FGF17, FGF18, FHIP1A, FILIP1, FLNC, FLT1, FLT4, FMO2, FMO3, FOXD1, FRMD4B, FRZB, FSCN1, FST, FTCD, G0S2, GABRA4, GALNT13, GALNT3, GALNT5, GALNT8, GAS6, GBP5, GDF15, GFRA1, GFRA3, GLDN, GLRB, GNLY, GOLGA6L4, GOLGA7B, GPIHBP1, GPR65, GPR84, GPR88, GPRC5A, GPRIN3, GRAMD1C, GREB1, GREM2, GRIA1, GRIA2, GRIK2, GSG1L, GZMA, HAGHL, HAPLN1, HAPLN3, HBA1, HBA2, HBB, HBD, HCLS1, HCST, HILPDA, HLA-DMB, HLA-DOA, HLA-DPA1, HLA-DQA1, HLA-DQA2, HLA-DQB1, HLA-DQB2, HLA-DRA, HLA-DRB1, HLA-DRB5, HOXA5, HOXB4, HOXB7, HOXC12, HPSE2, HSD17B6, HTR2B, HTR4, HTRA3, IFI44L, IFI6, IFITM10, IGDCC4, IGFBP2, IGSF21, IGSF3, IKZF1, IKZF3, IL12RB1, IL18RAP, IL1R2, IL2RG, IL31RA, IL33R, IL7, IL7R, INHA, INPP5D, INSC, INSYN1, IRF4, ISLR2, ITGA10, ITGA11, ITGAL, ITGAX, ITGB2, ITK, ITLN1, ITM2C, JAKMIP2, JCHAIN, KCNJ12, KCNJ15, KCNJ5, KCNK2, KCNK3, KCNK6, KCNN4, KCNQ5, KCNT2, KCTD16, KIF5A, KLHL6, KLRK1, KRT18, KRT2, KRT7, KRT8, KRT80, KRT86, L3MBTL4, LAMC3, LAPTM5, LCK, LEF1, LEP, LGI1, LGI3, LGR5, LIPH, LMO3, LMO7, LMTK3, LNX1, LPAR2, LRP1B, LRRC10B, LRRC15, LRRC3, LRRN3, LSAMP, LTB4R, LTBP2, MAP4K1, MAPK4, MAPT, MASP1, MATK, MATN3, MC1R, MCF2, MCOLN2, MCTP2, MEGF10, MEGF6, MGAM, MGAT4C, MILR1, MLC1, MMP11, MMP28, MMP9, MMRN1, MNDA, MNMIP1, MRC2, MS4A2, MS4A4E, MS4A7, MSH5, MSR1, MSX2, MTFP1, MUC1, MUC20, MUC3A, MUSTN1, MXRA5, MYCBPAP, MYH14, MYH6, MYL7, MYLK2, MYO1G, MYRFL, N4BP3, NCF1, NEDD9, NELL2, NFASC, NGEF, NKG7, NLRP1, NLRP3, NOL4, NOX4, NPAS1, NPL, NPPA, NPTX1, NPTXR, NR4A3, NRG1, NRGN, NRP2, NRXN1, NRXN3, NTN1, NXN, NXPH4, ODAD2, OLFM2, OLR1, OR51E1, OR51E2, OSBPL3, OSM, OSR1, OXTR, P2RX7, P4HA3, PABPC1L, PAK5, PARP15, PARVG, PCDH10, PCDH11X, PCDH11Y, PCDH9, PCLO, PCYT1B, PDE11A, PDE2A, PDE4C, PDE4D, PDGFD, PDZD2, PEG10, PENK, PGF, PHYHIP, PI15, PI16, PIK3R6, PIP5K1B, PLCB1, PLCB2, PLCH2, PLCXD3, PLD4, PLIN4, PNCK, PODNL1, POSTN, POU6F2, PPFIA4, PPP1R13L, PPP1R1A, PRDM1, PRDM8, PREX2, PRF1, PRG4, PRICKLE1, PRIMA1, PRKCB, PROS1, PRPH, PRR16, PSD2, PSTPIP2, PTCHD4, PTPN22, PTPN5, PTPRC, PTPRO, PTPRZ1, PYHIN1, QRFP, RAB17, RAB38, RAPGEF3, RASAL3, RASGRP1, RASSF3, RASSF7, RBFOX3, RBM20, RBM24, RBP1, RCN3, RERGL, RETREG1, RFTN1, RGCC, RGS1, RGS6, RHBDF2, RHOH, RHPN2, RIMS1, RIPOR3, RNF175, ROBO2, RSPO1, RSPO3, RSPO4, RTL3, RTN4R, RUNX1, RUNX2, RXFP1, RXRG, SAA1, SAA2, SACK1D, SAMD11, SAMD3, SAMD5, SAMSN1, SCARA5, SCARF2, SCG2, SCGB3A2, SCIN, SCN2A, SCN3A, SCNN1A, SCUBE1, SCX, SDK2, SDS, SELE, SEMA3A, SEMA3D, SEMA3E, SEPTIN4, SERPINE1, SEZ6L2, SGK2, SH2D2A, SH3TC1, SHC4, SHTN1, SIDT1, SLA, SLAMF6, SLC11A1, SLC13A4, SLC14A1, SLC16A3, SLC16A8, SLC1A3, SLC25A23, SLC2A4, SLC2A5, SLC38A11, SLC6A17, SLC7A11, SLC8A2, SLC9A5, SLCO2B1, SLCO5A1, SLITRK5, SMAD7, SMCO3, SMN2, SNAI1, SNAP25, SNAP91, SNX10, SOAT2, SOBP, SOST, SPATA18, SPHKAP, SPINK1, SPN, SPOCK2, SPP1, SPRY1, SRL, SSTR5, ST14, ST8SIA1, ST8SIA4, STAB1, STAB2, STAT4, STC1, STEAP3, STUM, SUSD5, SVIL, SYNDIG1L, SYNPO2, SYT12, SYT8, SYTL1, TAC1, TAGAP, TBC1D10C, TBX1, TEDC1, TENM4, TEX9, TFAP2A, TFCP2L1, TFF3, THBS1, THBS2, THBS4, THEMIS2, THY1, TLDC2, TLR2, TM6SF2, TMC8, TMEM130, TMEM184A, TMEM200A, TMEM252, TMEM255B, TMEM35A, TMEM44, TMEM61, TMIGD3, TMPRSS9, TNFRSF10B, TNFRSF10C, TNFRSF11B, TNFRSF4, TNFSF14, TNS3, TOX2, TPH1, TRAF3IP3, TRARG1, TREM1, TREM2, TREX2, TRIM46, TRIM54, TRPM2, TRPV4, TYROBP, UNC13A, UNC5B, UNC5CL, USP54, VANGL2, VAT1L, VAV3, VCAM1, VCAN, VEGFA, VENTX, VMO1, VNN1, VNN2, WDR97, WNK2, WSCD2, XKR4, XRCC3, ZAP70, ZFP57, ZMAT3, ZMYND15, ZNF215, ZNF385B, ZNF469, ZNF518B

Column: 12864_2023_9756_MOESM5_ESM.xlsx-S24_Brain-GENEID
Caption: accuracy, we conducted additional analyses using an alternative classification system for tissue-specific genes (Figure **S5**)  Supplementary Material 5
Genes (682): A4GALT, AARD, ABCA6, ABCC12, ABCC3, ABHD1, ABI3, ACSM5, ADAMTS14, ADCY1, ADD2, ADH1B, ADORA3, ADRA1D, AEBP1, AFF2, AGAP2, AGBL4, AKAP5, AMPH, ANKK1, ANKRD18B, ANKRD23, ANO3, ANO7, ANPEP, APLNR, APOBEC3C, APOBEC3G, APOBR, APOC1, APOL3, APOL4, AQP1, ARHGAP15, ARHGAP20, ARHGEF5, ARL17B, ASAH2, ASCL1, ATOH8, ATP2B2, ATP8A2, ATRNL1, AZGP1, B4GALT6, BBOX1, BCL11A, BEST1, BGN, BOLA2, C10orf105, C11orf87, C17orf114, C19orf18, C1QA, C1QB, C1QC, C1QL3, C1orf162, C1orf87, C2CD4B, C2orf80, C3AR1, C3orf80, C4A, C4B, C5AR1, CACNG3, CALB1, CALHM5, CALM3, CALN1, CAMK4, CAMKV, CAP2, CAPG, CARD9, CAVIN2, CBLN2, CBLN4, CCDC163, CCDC170, CCDC85A, CCL5, CCN2, CCN5, CCRL2, CD14, CD163, CD33, CD37, CD4, CD44, CD68, CD69, CD74, CD84, CDA, CDC42EP5, CDH12, CDH13, CDH18, CDH8, CDK5R2, CDKN1A, CDKN2A, CEBPD, CFAP210, CFAP300, CFAP45, CFI, CHGB, CHI3L1, CHI3L2, CHRM2, CHRM3, CHRM4, CHRNA10, CHRNA2, CHRNA3, CHRNB2, CIMAP1B, CIMAP3, CKM, CLCA4, CLDN5, CLEC7A, CLEC9A, CLSTN2, CLUL1, CLVS1, CMKLR1, CMTM3, CNR1, CNTN5, CNTN6, CNTNAP3B, CNTNAP5, COL24A1, COL25A1, COX4I2, COXFA4L2, CP, CPLX2, CPNE4, CREG2, CRH, CRHBP, CRIPTO, CRLF1, CRYM, CTSH, CTSS, CTXN3, CUX2, CXCL1, CXCR4, CYBA, CYBB, CYP26B1, CYSLTR2, CYTL1, DACH2, DAO, DCAF12L2, DCLK1, DCLK3, DCX, DDN, DEF6, DGKB, DIRAS1, DIRAS2, DLEC1, DLGAP1, DOK6, DPEP2, DRD4, DRD5, DYNC1I1, EBI3, EDA2R, EDN1, EEIG2, EFEMP1, EFNB3, EGR3, ELMOD1, EMP3, ENC1, ENTPD2, ENTPD3, EPHA5, ERC2, ERLN, EVI2B, FAM163A, FAM163B, FAM167B, FAM181A, FAM181B, FAM186A, FAM229A, FAXC, FCER1G, FCGBP, FCGR1A, FCGR2A, FCGR3A, FERMT3, FGF12, FGF13, FHOD3, FIBCD1, FMO2, FMO3, FOLR2, FOXJ1, FRAS1, FRMPD4, FRRS1L, FSTL5, FXYD3, FXYD5, GABBR2, GABRA1, GABRA3, GABRA5, GABRB2, GABRG2, GABRG3, GAD1, GAD2, GALNT17, GALNTL6, GAP43, GATD3, GBP2, GDA, GFAP, GGT5, GJA5, GJD2, GLI1, GLRA2, GLS2, GLT1D1, GMPR, GNAL, GNG2, GNG3, GNLY, GPNMB, GPR158, GPR183, GPR22, GPR26, GPR34, GPSM3, GREM2, GRIN2A, GRIN2B, GRIN3A, GRIP1, GRM1, GRM5, GRP, GYPC, H1-2, HAAO, HAPLN1, HAPLN4, HCLS1, HCN1, HDAC10, HES1, HEY2, HIGD1B, HIVEP2, HLA-DMA, HLA-DMB, HLA-DOA, HLA-DPA1, HLA-DPB1, HLA-DQA1, HLA-DQB1, HLA-DRA, HLA-DRB1, HLA-DRB5, HMOX1, HPCAL4, HPGDS, HPR, HRCT1, HS3ST4, HS6ST2, HS6ST3, HSD11B1, HSPA6, HSPB1, HTR2A, HTR2C, HTR4, HTR7, HUNK, HVCN1, ID1, ID3, IFI30, IFITM1, IGSF10, IGSF3, IGSF6, IL18, IL2RG, IL32, IL33R, INA, IQCN, IRX3, ISLR, ITGAL, ITGB2, ITGB4, ITPKB, JAML, KAZALD1, KCNA2, KCNC2, KCNG3, KCNH1, KCNH5, KCNIP4, KCNJ1, KCNJ16, KCNJ3, KCNK2, KCNMB1, KCNN4, KCNQ1, KCNQ3, KCNQ5, KCNS2, KCNV1, KCTD16, KHDRBS2, KIAA1549L, KIF12, KIF19, KIF3C, KIT, KLF2, KLHL6, KLK5, KLK7, KLRD1, KLRK1, KRT13, KRT222, KYNU, LAIR1, LAPTM5, LARGE1, LCAT, LCN10, LFNG, LGALS9, LGI2, LHX6, LILRA2, LILRB2, LILRB3, LILRB5, LINGO2, LNX1, LOC102724428, LOC102724560, LOC122526780, LPAR3, LPAR5, LRFN5, LRRC25, LRRIQ1, LRRTM4, LSP1, LST1, LTF, LY86, LYL1, LYPD8, LYVE1, MAL2, MAP2, MARCHF4, MAS1, MCHR1, MFNG, MLLT11, MMP24, MPEG1, MPPED1, MS4A14, MS4A4A, MS4A6A, MS4A7, MSR1, MSX1, MT1E, MT1F, MT1G, MT1H, MUC6, MYL2, MYO16, MYT1L, NBEA, NCALD, NCF1, NEFL, NELL1, NELL2, NETO1, NEUROD6, NGEF, NKG7, NKX2-2, NLRP2, NMNAT2, NNAT, NOG, NPTX1, NREP, NRG1, NRGN, NRIP3, NRROS, NRSN1, NSF, NUPR1, NWD1, NWD2, NXPH1, NYAP2, OLFM3, OMD, OPCML, OPN3, OTOS, OTUB2, OXER1, OXTR, P2RX1, P2RY14, P2RY2, PACSIN1, PAK1, PAK3, PARM1, PARVG, PAX7, PCDH11Y, PCDH8, PCDHA6, PCDHAC2, PCDHGC4, PCDHGC5, PCK1, PCP4L1, PCSK1, PCSK2, PDGFD, PDLIM4, PDYN, PGM2L1, PHACTR1, PHEX, PHF24, PHKG1, PHYHD1, PIK3R5, PIRT, PITPNM3, PLA1A, PLAAT4, PLAGL1, PLCB1, PLCXD3, PLD4, PLIN1, PLIN4, PLPPR4, PNOC, PODNL1, PPM1E, PPP4R4, PRELP, PRF1, PRKCB, PRKCE, PRSS12, PRSS16, PSTPIP1, PTAFR, PTGDR2, PTGER3, PTH1R, PTHLH, PTPN20, PTPN3, PTPN5, PTPN6, PTPRO, PTPRR, PTPRT, PYCARD, RAB15, RAB27B, RAB3B, RAB3C, RAP1GAP2, RASGRF1, RASGRP1, RASGRP4, RASL12, RBFOX1, RBM47, RENBP, RERGL, RGS1, RGS4, RGS7BP, RGS8, RHBDF2, RIBC1, RIMBP2, RIMS1, RIMS4, RLBP1, RNASE6, ROBO2, RORC, RRAS, RSPO3, RTN1, RUNX3, RXFP1, S100A1, S100A11, S100A4, SAMD12, SASH3, SCIN, SCN2B, SCN3B, SCX, SELPLG, SERPINA1, SERPINA3, SERPINA5, SERPINE1, SERTM1, SGTB, SH3BP5, SH3GL2, SHANK1, SHANK2, SHC3, SHISA3, SHISAL1, SIAH3, SIGLEC1, SIGLEC8, SIGLEC9, SIRPB2, SIX5, SLC11A1, SLC12A5, SLC14A1, SLC15A3, SLC17A6, SLC17A7, SLC17A8, SLC1A5, SLC1A7, SLC22A6, SLC2A9, SLC30A3, SLC32A1, SLC35D3, SLC37A2, SLC39A12, SLC4A10, SLC6A17, SMIM17, SMIM43, SNAP25, SNAP91, SNCA, SNORC, SOD3, SOSTDC1, SOX18, SPAAR, SPHKAP, SPI1, SPN, SPTB, SSC5D, SSTR1, ST8SIA2, STAB1, STMN2, STS, STUM, STXBP5L, STYK1, SULT4A1, SUSD2, SUSD3, SV2B, SVOP, SYK, SYN2, SYP, SYT1, SYT13, SYT2, SYT4, TAC1, TAFA1, TAFA2, TAX1BP3, TBC1D10C, TBXAS1, TCHH, TDRD5, TDRD9, TESMIN, TESPA1, TFEC, TINAGL1, TIPE2, TLR2, TMEM106A, TMEM119, TMEM132D, TMEM151B, TMEM156, TMEM178B, TMEM196, TMEM200A, TMEM88, TMPRSS3, TMT1B, TOGARAM2, TRDN, TREM2, TRHDE, TTC9, TTR, TUNAR, TYROBP, UBE2QL1, UHRF1, UNC13A, UNC5D, VAMP8, VENTX, VIP, VSIG4, VSIR, VSNL1, VSTM2A, VWA3B, WDR49, WFIKKN2, XKR4, YPEL1, ZCCHC12, ZMYND15, ZP3

Column: 12864_2023_9756_MOESM5_ESM.xlsx-S25_Breast-GENEID
Caption: accuracy, we conducted additional analyses using an alternative classification system for tissue-specific genes (Figure **S5**)  Supplementary Material 5
Genes (192): ABCB11, ABCB5, ABHD17C, ADAMTS4, ADAMTSL2, ADGRB2, ADM, ADORA1, ADRA2B, AHRR, AKAP12, ALDH3A1, ANKRD24, APOBEC3A, APOLD1, ARNT2, ASXL3, ATF3, B3GALT5, BCHE, BEX5, BMP2, BNC1, C2, C2CD4B, C3, C5AR1, C7, CCDC3, CCL14, CCN1, CCN3, CCRL2, CDA, CDKN1A, CDKN2A, CES3, CES4A, CFP, CLDN5, CLEC4E, CLIC6, CMKLR1, COL28A1, COL8A1, COXFA4L2, CR1, CXCL9, CYP1A1, CYP4A22, CYP4X1, CYP4Z1, DAB1, DEPP1, DLK1, DLL4, DUSP1, DUSP5, EBI3, EFNB3, ELL3, ELN, EYA4, F13A1, FAM180B, FAM3B, FCER1G, FCGR2A, FCGR3A, FMO3, FOS, FOSB, FOSL1, FPR1, FZD10, FZD9, GABRA2, GADD45B, GARIN5A, GDF15, GDF6, GREM1, GRIA1, HBA1, HBA2, HBB, HBD, HBEGF, HCK, HLX, HPD, HS3ST2, HS6ST3, IDO1, IGFN1, IL12RB2, IL33R, IL6, INMT, ITGAM, ITPRIP, JUN, KCNA1, KCND2, KCTD14, KLF2, LEPR, LGI2, LILRB4, LMO3, LOC102724428, LRRC25, LRRC32, MDFI, MEX3A, MFAP4, MNDA, MOV10L1, MRC1, MS4A4A, MUC4, MYH14, NCF2, NEDD9, NEFH, NEGR1, NLRP3, NOX4, NPC1L1, NPR3, NR4A1, NR4A2, OSM, PCDH10, PCDH9, PCDHB8, PDCD1LG2, PDZK1IP1, PI16, PIANP, PLAC9, PLCXD3, PLVAP, PPP1R15A, PPP1R1B, PRKG2, PSD, PTCHD4, PTGIR, PTPRF, PTPRO, PTPRQ, PYHIN1, RASGRP4, RNASE1, RNF122, RORB, RSPO4, SCIN, SCN1B, SCRG1, SERPINE1, SHISA3, SLC2A3, SLC38A11, SLC6A15, SLC6A20, SLC7A3, SLCO4A1, SMOC2, SOCS3, SOX17, SP6, SPRY1, STC1, SVEP1, TBL1Y, TFPI2, THBS4, TIMP3, TMEM119, TNFRSF10C, TRDN, TREM1, TSTD1, UBE2QL1, UPP1, VEGFC, VNN2, VWF, ZFP36, ZNF334

Column: 12864_2023_9756_MOESM5_ESM.xlsx-S26_Colon-GENEID
Caption: accuracy, we conducted additional analyses using an alternative classification system for tissue-specific genes (Figure **S5**)  Supplementary Material 5
Genes (1088): A1CF, ABCB5, ABCC3, ABHD11, ABHD17C, ABO, ABTB3, ACADL, ACP3, ACSL5, ACTC1, ACVR1C, ACY3, ADAM28, ADAMDEC1, ADGRE2, ADGRG2, ADGRG5, ADGRG7, ADGRV1, ADH1C, ADH6, ADIPOQ, ADM2, ADORA2B, ADRA1D, ADRB1, ADTRP, AGMAT, AGR2, AGR3, AHRR, AIFM3, AKR1B10, AKR7A3, ALPI, AMN, ANGPTL7, ANKDD1B, ANKRD18A, ANKRD22, ANKRD40CL, ANKS4B, ANO7, ANO9, ANXA13, AOC1, AP1M2, APOB, APOBEC3B, APOBR, AQP8, ARFGEF3, ARHGAP11A, ARHGAP8, ARHGEF16, ARHGEF35, ARHGEF38, ARL14, ARSL, ART3, ART4, ASCL2, ASF1B, ASPG, ASPM, ATOH1, ATP10B, ATP13A4, ATP2A3, ATP2C2, ATP8B1, AURKA, AURKB, AXDND1, B3GALT1, B3GALT5, B3GAT1, B3GNT3, B3GNT5, B3GNT6, B3GNT7, B4GALNT2, B4GALNT3, BAIAP2L1, BAIAP2L2, BANK1, BARX2, BCAS1, BCL11B, BCL2A1, BCL2L14, BCL2L15, BDH1, BDKRB1, BEST2, BEST4, BICDL1, BICDL2, BIK, BIRC5, BLK, BLM, BLNK, BMP5, BMPR1B, BNIP5, BRCA2, BRI3BP, BRINP3, BRIP1, BSPRY, BTNL3, BTNL8, BUB1, BUB1B, C11orf86, C16orf54, C19orf33, C1QTNF12, C1orf116, C1orf210, C2CD4B, C2orf72, C3orf52, C3orf85, C4BPB, C6orf132, C9orf152, CA1, CA12, CA2, CA4, CA7, CABCOCO1, CACNA1F, CACNA1I, CALML4, CAMSAP3, CAPN13, CAPN5, CAPN8, CAPN9, CARD11, CARMIL2, CASP5, CBLC, CCDC144A, CCL15, CCL19, CCL2, CCL20, CCL24, CCL28, CCL8, CCN5, CCNB1, CCNB2, CCNI2, CCNJL, CCR6, CCR7, CCRL2, CD163L1, CD177, CD19, CD2, CD22, CD24, CD247, CD28, CD300E, CD300LF, CD3D, CD3E, CD3G, CD48, CD5, CD52, CD6, CD7, CD79A, CD8A, CD8B, CD96, CDC20, CDC25A, CDC25C, CDC42BPG, CDC45, CDC50B, CDC6, CDCA2, CDCA5, CDCA7, CDCA8, CDCP1, CDH1, CDH17, CDHR1, CDHR2, CDHR5, CDK1, CDKN2A, CDKN3, CDS1, CDT1, CDX1, CDX2, CEACAM1, CEACAM5, CEACAM6, CEACAM7, CEBPA, CEMIP2, CENPA, CENPF, CENPK, CENPM, CENPU, CEP55, CES3, CFTR, CGN, CHDH, CHGA, CHI3L2, CHMP4C, CHP2, CHST5, CISH, CKAP2L, CKMT1A, CKMT1B, CLCA1, CLCA4, CLCF1, CLDN23, CLDN3, CLDN4, CLDN7, CLDN8, CLIC6, CLRN3, CLSPN, CNGA1, CNGA3, CNKSR1, COL17A1, COL8A1, CORO2A, COX6B2, COXFA4L3, CPA3, CPXM1, CRACR2A, CRACR2B, CRB2, CRB3, CREB3L1, CRYAB, CRYBG2, CRYM, CST7, CTLA4, CTSE, CTSS, CTSV, CTXN1, CWH43, CXADR, CXCL10, CXCL14, CXCL3, CXCR3, CYP2B6, CYP2C18, CYP2J2, CYP2S1, CYP3A5, CYP4F2, CYP4F3, DACT3, DAPP1, DDC, DEFB1, DEGS2, DENND1C, DENND2D, DEPDC1, DEPDC1B, DERL3, DES, DGAT2, DHCR24, DHRS9, DIAPH3, DISP2, DLGAP5, DMBT1, DMRT2, DNAH3, DNAJC22, DNASE1L3, DPF3, DPT, DPYSL4, DQX1, DSC2, DSG2, DSP, DTL, DUOX2, DYNC1I1, E2F2, E2F8, ECEL1, EDA2R, EDN3, EFNA2, EFNA3, EHF, ELAPOR1, ELF3, ELMO3, ELOVL6, ENC1, ENPP3, ENTPD8, EPB41L4B, EPCAM, EPHA1, EPHA10, EPHB2, EPN3, EPS8L1, EPS8L3, ERMN, ERN2, ERP27, ESCO2, ESPL1, ESPN, ESRP1, ESRP2, EXO1, EXPH5, EYA4, EZH2, F12, F2RL1, FA2H, FAAH2, FABP1, FABP2, FAM110C, FAM111B, FAM177B, FAM3D, FANCA, FBN2, FBP1, FCER2, FCGBP, FCMR, FCRL2, FCRL3, FCRL5, FER1L6, FERMT1, FFAR4, FGFBP1, FGFR3, FGFR4, FHIP1A, FIBCD1, FMO2, FMO3, FMO5, FNDC5, FOSL1, FOXA1, FOXA2, FOXA3, FOXD2, FOXM1, FRK, FRMD1, FSIP2, FUT2, FUT3, FUT6, FXYD3, GAL3ST2, GALE, GALNT17, GALNT3, GALNT4, GALNT5, GALNT6, GALNT8, GBP5, GCG, GCH1, GCNT3, GCSAM, GDA, GDPD2, GEN1, GFI1, GGH, GGT6, GINS1, GINS2, GIPR, GJB1, GJB2, GJB3, GLB1L3, GLOD5, GLYCTK, GMDS, GOLT1A, GPA33, GPD1, GPR15LG, GPR160, GPR35, GPR39, GPR55, GPRC5A, GPRIN2, GPT, GPX2, GRB7, GRHL2, GSTO2, GTSE1, GUCA2A, GUCA2B, GUCY2C, GZMA, HAL, HAPLN1, HAS1, HAS3, HASPIN, HBA2, HBB, HDC, HELLS, HEPACAM2, HES2, HGD, HHIP, HHLA2, HILPDA, HJURP, HK2, HKDC1, HLA-DOB, HMGA1, HMGA2, HMGB3, HMGCS2, HMMR, HMOX1, HNF1A, HNF1B, HNF4A, HNF4G, HOOK1, HOXB8, HOXB9, HPDL, HSD11B2, HSD17B2, HSH2D, HSPB1, HSPB6, HSPB7, ICAM3, IFNLR1, IGSF9, IHH, IKZF3, IL18RAP, IL1B, IL1R2, IL22RA1, IL24, IL2RA, IL2RB, IL2RG, IL36R, IL7R, ILDR1, INAVA, INSYN1, IQANK1, IQGAP3, IRAG2, IRF1, IRF6, IRF8, ISM1, ISX, ITGAL, ITGB6, ITGB7, ITGBL1, ITK, ITLN1, ITPKA, IYD, JCHAIN, JPH1, JPH2, KCNAB3, KCNE3, KCNK1, KCNK10, KCNN4, KCNQ1, KCTD4, KDF1, KIF11, KIF12, KIF14, KIF18A, KIF18B, KIF20A, KIF21B, KIF23, KIF2C, KIF4A, KIFC1, KLB, KLF5, KLHL38, KLHL6, KLK1, KLK3, KLRB1, KNL1, KRT15, KRT18, KRT19, KRT20, KRT8, KRTCAP3, L1TD1, LAD1, LAMB3, LAMC3, LARGE2, LAX1, LCK, LCN12, LCN2, LDLR, LEF1, LEFTY1, LGALS2, LGALS4, LGALS9, LGALS9B, LGALS9C, LGR5, LIF, LIPG, LIPH, LLGL2, LMNB1, LMNTD2, LMO3, LMO7, LPAR5, LRATD1, LRG1, LRIT2, LRRC19, LRRC26, LRRC31, LRRC75A, LSR, LTB, LTBP2, LTK, LUZP2, LY75, LY9, LYPD8, LYZ, MACC1, MAD2L1, MADCAM1, MAL2, MALL, MAP10, MAP2K6, MAP3K21, MAP3K9, MAP7, MAPK13, MARS2, MARVELD2, MARVELD3, MBNL3, MCM10, MCOLN2, MCTP2, MELK, MEOX2, MEP1A, MFAP5, MFSD6L, MGAM2, MISP, MKI67, MKRN2OS, MMP12, MMP25, MMP9, MNX1, MOGAT2, MOGAT3, MS4A1, MS4A12, MS4A14, MS4A8, MST1R, MT1A, MTFR2, MTTP, MTUS2, MUC12, MUC13, MUC17, MUC2, MUC3A, MUC4, MUC5B, MYB, MYBL2, MYCL, MYH1, MYH14, MYH15, MYH2, MYL9, MYO1A, MYO1G, MYO5B, MYO7B, MZB1, NAMPT, NANOS1, NAT1, NAT2, NCAPG, NCAPH, NCMAP, NCR3LG1, NCS1, NDC80, NECTIN4, NEK2, NETO2, NEU4, NEURL1, NGEF, NHERF4, NHLRC1, NIPAL1, NLRP2, NOS2, NOX1, NOX4, NPC1L1, NPIPB15, NR1H4, NR1I2, NR5A2, NRARP, NRG1, NUAK2, NUF2, NUSAP1, NXPE1, NXPE2, NXPE4, OASL, OCLN, OLFM4, ORC1, ORC6, OTOP2, OTULINL, OVOL1, OVOL2, OXGR1, P2RX5, P2RY2, PADI2, PAPPA2, PAQR5, PATL2, PAX9, PBK, PBLD, PCLAF, PCLO, PCOLCE2, PCP4, PCSK9, PDCD1, PDE6A, PDSS1, PDZK1IP1, PFKFB2, PGCKA1, PHGR1, PHLDA3, PI16, PI3, PIGR, PIMREG, PKDREJ, PKIB, PKMYT1, PKP2, PKP3, PLA2G10, PLA2G4F, PLA2G5, PLA2G7, PLAC8, PLCH1, PLCXD2, PLEK2, PLEKHG6, PLEKHH1, PLEKHS1, PLIN1, PLK1, PLK4, PLN, PLPP2, PLS1, POF1B, POLQ, POPDC1, POU2AF1, PPP1R14C, PPP1R14D, PPP1R1B, PRAP1, PRC1, PRELID2, PRG4, PRLR, PROM1, PRR11, PRR15, PRR15L, PRR5L, PRRG2, PRSS12, PRSS16, PRSS3, PRSS8, PSD4, PTGDR, PTGDR2, PTGER2, PTGS2, PTK6, PTPN22, PTPN3, PTPRC, PTPRH, PTTG1, PTX3, PYY, RAB11FIP4, RAB17, RAB25, RAB26, RAB27B, RAC2, RAD51, RAD51AP1, RAD54L, RAP1GAP, RAPGEFL1, RASAL1, RASEF, RASGRP1, RASSF6, RASSF7, RBBP8NL, RBFOX1, RBM20, RBM47, RBP4, REG4, REP15, RETNLB, RGS1, RGS13, RHBDL2, RHOH, RHOV, RHPN2, RMI2, RND1, RNF128, RNF186, RNF223, RNF43, RORC, RPS6KA1, RRM2, RTKN2, RTL3, RUBCNL, RUNX3, RXFP4, S100A14, S100P, SACK1B, SACK1E, SACK1F, SACK1H, SALL1, SAMD12, SAMD13, SAPCD2, SATB2, SBK1, SCIN, SCML4, SCNN1A, SCNN1G, SDC1, SDCBP2, SDR16C5, SDS, SEL1L3, SELE, SELL, SEMA4G, SEMA5A, SERINC2, SERPINA1, SFN, SGK2, SGPP2, SH2D3A, SH2D6, SH2D7, SH3BP1, SH3RF2, SHCBP1, SHD, SHH, SHISA3, SHISA6, SI, SIDT1, SIGLEC10, SIGLEC14, SIRPG, SIRT4, SIT1, SKA1, SKA3, SLA2, SLAMF1, SLAMF6, SLAMF7, SLC12A8, SLC13A2, SLC16A10, SLC16A9, SLC17A4, SLC18A2, SLC19A3, SLC23A1, SLC25A10, SLC26A2, SLC26A3, SLC27A2, SLC28A2, SLC28A3, SLC29A2, SLC30A10, SLC38A4, SLC39A5, SLC39A8, SLC3A1, SLC44A3, SLC44A4, SLC45A3, SLC4A10, SLC4A4, SLC51B, SLC52A1, SLC52A3, SLC5A1, SLC60A1, SLC67A1, SLC6A19, SLC6A7, SLC7A11, SLC7A4, SLC9A2, SLC9A3, SLURP2, SMAGP, SMIM22, SMIM24, SMIM31, SMIM32, SMPD3, SMPDL3B, SNORC, SOCS3, SORL1, SOWAHA, SOWAHB, SOWAHD, SOX9, SP140, SP6, SPACA4, SPAG5, SPC25, SPDEF, SPIB, SPINK1, SPINK4, SPINK5, SPINT1, SPINT2, SPIRE2, SPN, SST, ST14, ST6GALNAC1, STAP2, STC2, STIL, STX19, STXBP2, STYK1, SULT1A2, SULT1B1, SYNPO2, SYT13, SYTL1, SYTL2, SYTL5, TBC1D10C, TBX10, TENT5B, TERT, TESMIN, TESPA1, TFCP2L1, TFF1, TFF3, TFPI2, TGFA, THBS4, TIGIT, TINAG, TJP3, TK1, TLCD1, TM4SF5, TMC4, TMC5, TMC7, TMEM102, TMEM125, TMEM139, TMEM156, TMEM171, TMEM184A, TMEM200A, TMEM236, TMEM238, TMEM238L, TMEM253, TMEM45B, TMEM52, TMEM61, TMEM63C, TMEM72, TMEM82, TMEM92, TMIGD1, TMPRSS2, TMPRSS4, TMT1B, TNFRSF11A, TNFRSF11B, TNFRSF13B, TNFRSF13C, TNFRSF17, TNFRSF18, TNS4, TOP2A, TOR4A, TOX3, TPH1, TPM2, TPX2, TRABD2A, TRAF3IP3, TRAF4, TRARG1, TREH, TRIB1, TRIM10, TRIM15, TRIM31, TRIM36, TROAP, TRPA1, TRPM5, TSPAN1, TSPAN8, TST, TSTD1, TTC22, TTC39A, TTK, TTLL6, TTPA, TUBAL3, TXK, UBASH3A, UBE2C, UBE2QL1, UCN3, UGT1A1, UGT1A10, UGT1A8, UGT2A3, UGT2B15, UGT2B7, UGT8, UHRF1, URAD, USH1C, USP43, VAV3, VDR, VIL1, VIPR1, VIT, VSIG2, VSNL1, VSTM2A, VWA7, WDR62, WNK4, WNT4, WWC1, XDH, XRCC2, YBX2, ZAP70, ZBP1, ZBTB7C, ZC3H12D, ZDHHC23, ZG16, ZG16B, ZNF208, ZNF296, ZNF676, ZNF726, ZNF831, ZWINT

Column: 12864_2023_9756_MOESM5_ESM.xlsx-S27_Esophagus-GENEID
Caption: accuracy, we conducted additional analyses using an alternative classification system for tissue-specific genes (Figure **S5**)  Supplementary Material 5
Genes (151): ACADL, ACTC1, ADH4, ADORA1, ADRA1A, ADRA1B, ALDH1B1, ART4, ASB5, ASXL3, ATP12A, ATP6V0A4, ATP6V1B1, B3GNT6, C16orf89, C2, CA3, CALY, CAPN14, CCL18, CCNO, CD69, CDK15, CDKN2A, CEACAM5, CEACAM6, CEACAM7, CFD, CHRDL2, CHRNA3, CILP, CLCA4, CLDN4, CLIC6, COMP, COXFA4L3, CP, CXCL17, CYP1A1, CYP51A1, DLX5, DMRTA2, DPP4, DYNAP, ECEL1, EDA2R, EPGN, EXOC3L4, EYA4, FGF14, FGF9, FXYD2, GABRP, GAL, GALNT15, GALNT5, GDF15, GDF6, GFAP, GNG4, HBA1, HBA2, HBB, HMGCS2, HS3ST2, HSD11B1, HTR2A, IGF1, IL6, INHBB, ISM1, ITGBL1, JCHAIN, JPH3, KCNF1, KCNK2, KIF19, KLK6, KLK7, KRT13, KRT4, LAMC3, LGI3, LHCGR, LMO3, LRRC2, LUM, LVRN, LYPD2, LYZ, MFAP5, MT1G, MUC15, MUC4, MUSK, MYH6, NEFH, NGB, NOX4, NPTX1, NPY, NSG2, P2RX2, PAMR1, PCSK1N, PDE6A, PIANP, PIRT, PLAC8, PRG4, PRPH, PRSS1, PTPRN, RAB3B, RASD1, RD3, RGS1, RIMS1, RIPOR3, RNF225, RORB, RSPO1, RSPO2, RSPO4, S100P, SAMD11, SCARA5, SCUBE3, SELE, SERPINB11, SERPINB2, SHOX2, SIGLEC8, SLC5A1, SLITRK4, SLN, SMYD1, SOX11, SPRR3, STC1, STMN2, TMPRSS11E, TRIM63, TRIM9, UGT1A10, UGT1A7, VEGFD, WNK4, XPNPEP2, ZNF154, ZNF676
